Paper: PMC5698965
Source: Rummagene, which extracts columns of genes from supplementary tables. Genes are given as human symbols even where the study used another organism, and not in the table's order.

Column: 40478_2017_Article_494.nxml--Analyte_pg_mL
Caption: and monomer exposures. Several increased soluble factors associated with pro-inflammatory responses were detected (Table **1**)  Primary microglia treated with ~1 nM concentration of α-synuclein fibrils (see Fig. 1), or the equivalent amount (w/v) of monomeric α-synuclein, for the indicated amount of timeG-CSFIL-1αIL-2IL-4IL-5IL-6IL-9IL-10IL-15IL-17IP-10 (CXCL10)KC (CXCL1)MCP-1 (CCL2)MIP-1αMIP-1βMIP-2RANTESTNF
Genes (10): IL17A, IL15, IL2, TNF, IL5, IL9, IL6, CCL5, IL4, IL10
